Source: Rummagene, which extracts columns of genes from supplementary tables. Genes are given as human symbols even where the study used another organism, and not in the table's order.

Genes (9): DOCK4, PTPRZ1, PTPRN2, AGBL4, THADA, TDP1, TICRR, TADA1, UBE2Q2
Column: 12864_2025_Article_12288.nxml-Table_2-Nearest_Gene

Paper: PMC12821051
